Paper: PMC4460634
Gene lists read by software from the paper's tables and supplementary files (Rummagene). Names were converted to human gene symbols, whatever the organism studied; row order is not kept.

Column: 12918_2015_Article_165.nxml--Unnamed_6
Caption: chromosomal regions with a significant GRN subnetwork are shown in Tables 2, 3 and **4**  GPEA analysis of 1 Mb genomic regions gene sets for the Oligo urothelial cancer GRNFCGR2B, SDHCASPSCR1MLLT11, ARNTHRASRECQL4MYCL1SDHCARNTCBFBERBB2, CDK12, RARAMUC1FGFR1, WHSC1L1MLLT3DDB2RB1BRD4YWHAECDKN2AVHLHERPUD1KLK2DAXXMDM2
Genes (19): CBFB, KLK2, SDHC, ARNT, MUC1, MYCL, VHL, RB1, YWHAE, DDB2, BRD4, CDKN2A, HRAS, ASPSCR1, DAXX, HERPUD1, MDM2, RECQL4, MLLT3
